Paper: PMC12640836
Gene lists read by software from the paper's tables and supplementary files (Rummagene). Names were converted to human gene symbols, whatever the organism studied; row order is not kept.

Column: Table1.docx-2-Antibody
Genes (5): GPX4, TFRC, SLC7A11, DHODH, SLC16A3
